Gene lists read by software from the paper's tables and supplementary files (Rummagene). Names were converted to human gene symbols, whatever the organism studied; row order is not kept.

Genes (10): PDPN, SLC2A1, MUC4, CD99, GFAP, SSTR2, PMEL, STAT6, CD34, CD68
Column: BPA-36-e70040-s002.docx-5-

Paper: PMC12861565
